Paper: PMC8013979 (part 1 of 3)
Source: Rummagene, which extracts columns of genes from supplementary tables. Genes are given as human symbols even where the study used another organism, and not in the table's order.

Column: Table_1.XLSX-Table_S2-Table_S2_The_gene_sets_for_TME_cell_infiltration_enrichment_analysis
Caption: that the sensitivities of many anticancer drugs were significantly different between m6A score groups (**Supplementary Table 14**)  Differences in the expression of target genes of antitumor drugs between high and low m6A score groups  Click here for additional data file
Genes (767): TOGARAM2, COX7A2L, BACH2, CCR2, CFL1, CYP27A1, C5orf15, MAN1B1, FCGR2B, NFKBIA, HDGFL2, APOBEC3A, CCL3L3, MBP, XRCC6, ATP6V1A, KLHL21, CD3E, S100A4, SNURF, CYLD, DUSP2, GATM, IDH3A, ACP5, P2RY14, TREM1, IFT80, PDPN, RRAGD, CRTC3, TNFSF14, MS4A6A, ST3GAL6, ABHD3, PHLDA1, RETREG1, CYBB, UBA52, AKR7A3, NIBAN3, FST, IL5RA, CD19, MMP12, CTSS, CCNB1, CLEC7A, CD63, CLTB, GSTA4, ARHGAP10, SIGLEC14, RAB1A, CD37, CD6, EXOSC9, CEBPA, RBMS3, CCL26, CRTC2, DDX55, CLIC2, GPR18, P2RX5, CLCN5, RNF128, FGF2, LST1, CCR7, PTGES2, CD47, REPS1, CYTH1, KIR2DL3, PLA2G4A, FN1, KLF5, CAPZA1, F11R, COL5A3, KRT86, GDE1, IL32, HNMT, GAB3, FCGR1A, NPL, CHRM3, ALCAM, CNR1, IL34, TIGIT, CNR2, KIR2DS5, GPR25, DAXX, IL17RC, MC5R, HIVEP2, TNFRSF10C, ASGR1, GATA3, RAB27B, CBX6, FCRL5, MAGED1, BCL11B, ALOX15, ATP5MG, IL17RE, RNASE2, HLA-DQA1, CDC5L, CD14, KLRG1, FCRL1, MMD, IL4R, IGSF6, GBP3, FYN, DCAF12, TREML4, KRT80, CRYBB1, CSE1L, DACH1, FCAR, TMED2, HDAC9, SYNM, ADCY9, CTSZ, LRRC32, CD7, CXCR2, CCR9, GPR27, TNFRSF17, HLA-DMB, FGF7, FABP5, ATP5F1A, FURIN, EVI5, DPYD, FSTL1, FCGR3B, LTK, SLAMF9, FKBP4, EZH2, CCT6B, SIGLEC7, RNF141, MARCKSL1, LAMP2, GM2A, NAA16, SDCBP, PNPLA6, CLEC9A, ADGRE1, FUCA1, TACSTD2, KIRREL3, IL17A, MLST8, CXCR4, HRH1, TNFRSF1A, PTRH2, B3GALNT1, SH3KBP1, FOSL1, EMP3, COL4A1, FLT3LG, CD40, RNASE3, GZMA, CYRIA, TRAF1, ITGA2B, CD53, MRC1, CCL1, LILRB5, RAE1, MICAL3, HLA-DOB, TNFAIP2, SORL1, ACTN4, HIGD1A, IL3RA, NCOA4, INKA2, RPS9, THUMPD2, CXCL1, CD48, ICAM2, F12, TRAF3IP2, SERTAD2, SIGLEC8, TNFRSF11A, ADAM12, SLC6A4, TMBIM6, UPK3A, B3GAT1, UQCRB, GPR137B, DOCK9, CAPG, HELLS, ALDH1A2, C1QB, PNOC, CFLAR, GNLY, NCAM1, ADRM1, IL10RB, CCL20, MSRB1, CDC25C, IKZF1, TCL1A, C3AR1, GFPT2, GEMIN6, EXOC6, TLR8, FCER1A, HLA-E, SRA1, GPR183, DARS1, CREB3L4, DPP4, TBX21, RPS7, SIGLEC10, CTSD, FZD2, RNF125, SIK1, NRP2, FPR1, PKD2L2, DAB2, BTN2A2, ULBP1, LGMN, AMPD2, LCK, KDM4C, CREB5, PGGHG, HSD11B1, ZAP70, IL26, SMAD4, ADAMTS3, CD101, CCNA2, MICA, CENPF, RETNLB, CD8A, UBD, PRDX1, IL23A, PQBP1, PDIA4, IFI16, CMKLR1, TSLP, CSF2, NKG7, EIF3M, CCL4, BCL6, ATP5F1B, AHSA1, IL21R, HLA-DQA2, OGT, NME8, FADD, CD72, FABP1, CSF1, TNFRSF6B, ZCCHC2, FASLG, P2RY10, PORCN, FCGR3A, MINPP1, ENTPD5, HAVCR1, MYL6B, CNPY3, SELL, CNPY4, CDH3, CCL18, HOXA1, CASP3, PTGS2, COL4A4, TIMM13, MPL, CD3D, EGR3, ABAT, SP100, DDX17, C5AR2, KLRC1, DBNL, RARA, CDKN3, RUBCN, IVNS1ABP, MPZL1, OSBPL1A, NR4A3, ALDH9A1, FCGR2A, BST1, CD1D, SFXN3, RYR1, TNIP2, NOS2, HTR2B, CSF1R, CMA1, EMP1, FCRLA, NCR2, RGS1, BRIP1, KIF11, AXL, ITGB4, SOX5, PELO, ACADM, PHRF1, CCL3L1, RPL37A, C1orf162, ABCD1, CARD8, HUNK, BST2, TYRO3, FTL, CPA3, PILRA, SIRPG, CD55, SCG2, FCRL3, F13A1, ARL1, SLA, IL17RA, FOXP3, ITGB1, C2CD4B, CTBS, GABARAP, PTGS1, GATA2, USP9Y, RTKN2, NTRK1, CD86, EIF4A1, MGAM, HS3ST1, SAMSN1, FCER1G, KRT23, FES, DAPP1, CSTB, CFP, HLA-DPB1, INPP5F, CYP27B1, ESCO2, DNAJC12, DUSP14, CAMTA1, AQP3, SPIB, KIR2DS1, HK3, MNDA, CLEC17A, WNT5B, GZMK, SKAP1, TFEC, ELMOD3, SLC7A7, CREB1, CDK5, LRRC42, ATP10D, PDCD1LG2, KIR2DS4, CD22, FCRL6, SIRPA, ANK1, SLC15A3, FPR2, TRADD, PDE6C, LRP1, ATP6V1B2, EIF1, LMNB1, TRIB2, PRC1, TAGAP, B3GALT2, MFAP3L, CD300LF, PDE4B, TMPRSS3, AICDA, CLIC3, ANXA5, NOL11, CSF3R, RHOA, IL2RB, GNAI1, AQP9, CALD1, ABTB1, PTGER2, FCRL4, TLR9, TPK1, IRF1, CHST15, CXCR6, ZEB2, DAPK2, IL12A, ALDH3A2, ATIC, FUT5, CCL14, BZW2, SETD7, ENG, FUT4, IGF1, CTPS1, SLC25A37, CCDC88A, ADAM8, DLC1, HSPA4, RUNX2, MDH1, RDX, ADA2, CD3G, KIR2DL2, CFHR3, CD200, CD27, ADAMTS12, ACTR3, CETN3, ANKRD22, SIT1, GMPR, CSNK2A2, SAV1, BTN3A2, CD209, GPT2, CDHR1, CD52, STAP1, ETS1, TAL1, APOL3, GREM2, SPCS3, FERMT3, RAB38, DGKH, NUCB2, FRAT2, HEY1, IRAG2, LONRF3, C1QC, CD84, HAL, HSPA6, RCSD1, GZMH, FCN1, PSAP, MARCO, FZR1, PDCD1, KLHL7, CEACAM8, RPS24, SELP, GLS2, GNG7, ITGB2, C2CD4A, CD4, CDA, STAT5A, CD300E, PARVG, AMT, GUSB, CD300LB, LIPA, NFATC2IP, DLEU7, SELE, CLEC10A, MMP25, GPR65, FOSB, KNTC1, ARHGAP25, CD83, CLEC5A, GSS, L1CAM, DAPK1, CR2, LSP1, KIR3DL2, LCORL, CLEC4A, PSMC4, AIM2, MAPK7, THBD, PDGFRL, ACTG1, KIR2DS2, SLC35B3, RAET1E, ITGAL, BMI1, BIRC5, DOC2B, PRSS23, NRP1, LIME1, BLK, FGF18, OFD1, NOTCH3, MS4A2, SIGLEC9, LAIR2, ENC1, IARS1, CD302, CD180, IGF2, KIR2DL1, ILDR1, PTGDR2, TOX4, CD69, METTL21A, SPP1, SIGLEC1, BBS12, CD70, CCNA1, ITGA9, VNN2, FRMD4A, TEX264, LAMC1, TRAT1, BIRC3, DAZAP2, EXO1, CTSG, PTGIR, BCL2, CD207, SMCO4, ASGR2, ITK, BTNL8, FCRL2, ABCB1, ADAM28, DEPDC5, CD68, ARHGAP15, CLEC4C, HVCN1, FBXO30, PLAU, VNN1, STX4, HDC, CDH2, MAK, ENPP1, CA2, CHST12, IL17C, GPX1, CD151, AHCYL2, NUF2, METRNL, CASQ1, GPRC5C, CCL5, IGFBP5, UPP1, FCGR2C, CCR5, CASP5, GRB2, TIPIN, CEACAM3, AIF1, MS4A1, RRP12, PKM, CD33, STEAP4, ADGRE3, AKT3, ELMO2, BCL2L1, PIK3IP1, VCAM1, LGALS1, CPM, CD59, CDK5R1, YBX2, LTC4S, C1GALT1C1, GZMM, WIPF1, ITGA4, DYNLL1, AHCYL1, DRC2, CXCR1, HS2ST1, RALB, CCL21, LDB3, CD38, MMP15, DAB1, S100A12, DUSP6, LAMP3, ERBB3, ITGAM, C1orf54, SEC14L1, ITIH2, CD2, HLA-DPA1, TREM2, ST8SIA4, TXNIP, CCL13, PSAT1, TREML1, ATM, AKNA, MOCOS, KLRF1, SIGLEC6, GPSM3, ZCRB1, GIPR, UBASH3A, MICB, HAPLN3, SLC18A2, GLUD1, ABCA1, COL23A1, NCF1, DYRK2, CD79B, CD109, KIR3DL1, ASB2, AHNAK, NDUFB9, STAC, BASP1, ACAP1, CSTA, CLEC1A, STAB1, NCR1, XPO6, CD36, S100A8, S100A9, GRIN1, NEFL, STAT5B, PLEK, CRTAM, IL17F, ISM2, CSRP2, IL1RN, ICAM3, FFAR2, CD96, CAVIN2, RGS16, HSPB6, IFITM2, CSF2RA, MYC, DLL4, GLIPR1, CD160, VIM, CCL23, LILRA5, SIGLEC5, PDCD6, GASK1B, PROK2, DHFR, KANK2, CDC7, IL18BP, SH2D6

Column: Table_1.XLSX-Table_S4-Table_S4_Spearman_correlation_values_for_24_regulators_in_renal_cell_carcinoma
Genes (23): IGF2BP1, EIF3A, HNRNPC, YTHDF1, METTL3, METTL14, HNRNPA2B1, IGF2BP2, LRPPRC, CBLL1, RBM15, RBM15B, FTO, ALKBH5, FMR1, YTHDF3, YTHDF2, YTHDC1, IGF2BP3, WTAP, YTHDC2, VIRMA, ELAVL1

Column: Table_1.XLSX-Table_S4-Unnamed_1
Genes (23): YTHDF1, IGF2BP1, WTAP, CBLL1, YTHDF2, RBM15B, EIF3A, RBM15, HNRNPA2B1, IGF2BP2, METTL14, IGF2BP3, ELAVL1, HNRNPC, VIRMA, FTO, YTHDC1, LRPPRC, ZC3H13, FMR1, YTHDC2, METTL3, YTHDF3

Column: Table_1.XLSX-Table_S5-Table_S5_Differentially_expressed_genes_between_m6A_cluster_1_and_2
Genes (1171): TMCC3, TMEM82, SLC22A12, SLC22A2, COX6C, DNAI2, MEI4, CKMT1A, ARHGEF37, ANTKMT, CCR6, CAPN8, PLA2G2A, NICOL1, GPR17, SAXO5, HTR3A, BCL6B, LRRC55, NT5DC4, RTL4, SEMA3G, ZNF711, KCNJ15, PTGER1, ALDH8A1, DYSF, SOSTDC1, ENPEP, PDZD2, AR, MASP2, AJAP1, NR3C2, GALNT15, MS4A2, CYP4A22, EFNB2, TCN1, EPHA4, SLC22A24, HEPACAM2, CXCL13, SBSN, TSSK4, FAM163A, KLC3, OLFML2A, LGALS3, PCK1, REEP2, PPP2R2C, SFTPB, CDK5R2, FOXA1, KCNN3, MYRIP, STK32B, TJP3, SST, PCDHGB5, NALF2, IL20RA, PAH, PRR5-ARHGAP8, MT2A, IP6K3, CD93, RHCG, TINAG, LRRTM1, UTRN, PLPP2, QRFPR, NDUFS8, FREM2, UBE2S, ABO, FGA, KRTCAP3, HAVCR1, PCDHAC1, RAB26, ADAM2, MSX2, CES3, PODXL2, TMEM158, CCNA1, CLIC5, POU2AF2, SLC3A1, CYP4A11, CHRNA6, DIRAS2, MTLN, EPCIP, SLC17A4, CCN5, ZC3HAV1L, MELTF, SLC39A4, CCDC178, SLC22A7, SLC17A1, STXBP5L, C4B, KCNK10, CTSG, IFITM10, STEAP3, SCN4B, CYP11A1, SLITRK4, TPRG1, B4GALNT4, PROM2, SERPINA5, SLC5A4, RYR2, STXBP1, HOXB13, CLCNKB, CYP19A1, EDN1, TFCP2L1, THBS1, A2M, SHOC1, DACT2, FABP4, EGLN3, PPP1R14D, KLK1, CLGN, CNGB1, TRIM15, COCH, IL20RB, CST5, DPP10, TFAP2A, CIDEC, CCDC78, SPON1, WFDC5, SLC47A1, PKDREJ, RHBG, C1orf210, CDHR4, TUB, DMRT3, YDJC, MASP1, IVL, GPR87, MYL11, GIMAP6, GALR1, RAPH1, ANKRD18B, C11orf86, AQP4, CGA, MTTP, KRABD2, FA2H, SELENOM, IL1R2, PSMG3, SERPINA7, ARHGAP40, ALDOB, LSAMP, CCNO, PCP4, CRABP2, CD36, XK, CBLN2, GALNT9, FCAMR, OR10Q1, GFPT2, HCN2, SLC2A2, MOG, PET100, SPINK13, SPINK2, PLA2G4D, FREM1, SFN, CHST4, CYS1, TRIM71, DNTT, AKR1B15, MT1G, FRMPD2, P2RY4, KLK4, PECAM1, RAB25, SLC22A31, CLIC6, PRODH2, AFM, INSYN2B, LMTK3, JPT1, GPR20, C10orf90, CHRDL2, PRAME, CALCRL, GABRR2, AFF3, DDC, LAMB3, SLCO2A1, TRHDE, SLC17A2, AKR1B10, MFSD2A, GAREM1, ERVW-1, FDCSP, SMPX, IQSEC3, SMOC1, ECE2, PRSS3, PKP3, ZIC5, HIPK2, FNDC8, ADGRB3, ORM1, MRPS12, SLC16A12, CHRM3, PLS1, CCDC27, EPN3, SLC25A21, PNMA2, FCER1A, UNC13C, ERC2, PCDHGC3, ZNF727, CLMB, ROMO1, GALNTL6, TRIML2, TMEM132E, AQP9, COL21A1, OPCML, AP1M2, ACSM2B, SLC6A13, MMP20, EPB41L4B, ZNF699, SAA2-SAA4, PKLR, MYT1, PPP1R16B, MT1F, REN, LYPD1, DMRTA1, TMEM252, CLEC18C, CHST9, TNNT1, SLC5A8, DHRS2, TAL1, SPINK1, RARRES1, ALPK2, DRC5, PDGFD, TLCD1, KCNS1, FBXL16, THRSP, ATP6V0D2, S1PR1, ATP2B2, PLIN2, KRTAP2-3, TRNP1, NRG1, KRT6A, STUM, CLDN10, FRMD1, EVPLL, FOXB1, C1QL4, HHATL, KDR, PSCA, PKHD1, BCAS1, CDH4, PCDHGB2, ANKFN1, KRT5, PCDHA2, LHFPL3, SALL2, SMIM22, COL22A1, HMGCLL1, PPP1R27, TTR, SLC12A5, BOLA2B, ADAM7, IGFBP1, TAS2R3, IGF2BP2, SLC17A3, WNT2, PLPP1, PEG10, EVC, OTOGL, CCDC33, HRK, PCDHB3, CD5L, BLOC1S1, TEK, CPA4, LRRC3B, FMO1, NEDD9, PLCL1, TSPAN18, BSND, SELENOP, CYB5D1, LHX9, PRR36, WFDC10B, PODXL, TENM1, MFAP3, PGLYRP2, ACTBL2, TAF10, EMX2, UGT2B11, ADGRF1, BDNF, GCGR, MYL3, PRRG3, ZNF804B, ALDH1L1, TF, NETO1, C1QTNF9, GABRB3, KRT6B, PBX1, PCDHAC2, PLEKHM3, ILDR2, DHH, ANO3, GPIHBP1, NECTIN4, NKX2-5, SHPRH, SYT3, LARGE2, AMDHD1, C19orf81, PLA2G4F, RAB39A, PSG5, PALM2AKAP2, GABRG1, ACMSD, LDHAL6A, MRPL12, ARL14, PIP, RBFOX1, NYX, RIMS2, ERN2, CYP27B1, GABRQ, SLC10A6, BTNL9, CASR, HECW2, IL11, GOLGA6L2, KIF26A, PHYHIPL, SEMA3C, ANK1, SEMA3B, TFAP2C, CPEB1, LBP, APOA1, SAA1, IGSF23, REEP6, PPP1R1A, KRT13, ASB17, ASB5, ZIC2, CLVS2, GPR31, IGFLR1, SLIT3, NTNG1, IGFN1, LRRC70, GRAPL, MUC12, LRRC19, TGM5, PSG4, MYCT1, EPHA7, MMRN2, SLC35F1, KRT16, SRPX2, GPR15LG, TMEM200A, GDF6, TRPM3, S100A2, SEMA3D, FAXC, SIM1, UCN2, SMTNL2, GCSAML, ARX, ANXA13, CLDN8, ZNF354C, MMP12, PYCARD, DCDC2, ST6GALNAC3, HCAR2, MATN4, SHE, ATP13A4, AGMAT, EYA1, LRP2, USH1C, NHSL2, NR2E1, PI3, KLK3, SLC38A5, RELL1, RCAN2, GLIS1, CDH5, HDC, PLPP3, TFF2, ASXL3, HLF, CCDC160, GALNT4, MZB1, KSR1, UBE2C, SLC4A4, SYBU, BARX1, FNDC4, DAPL1, CLDN20, EHHADH, SLAMF9, GDPD4, PVALB, KNG1, UPB1, PEAR1, PCDHGB1, CLCNKA, SLC6A20, CFAP47, FGF9, TAAR1, SDR16C5, DPYS, SEMA3E, NLRP14, MGARP, FNDC10, PYCR1, C20orf141, ASPA, ATP11A, PRUNE2, FOXI2, HACD1, MAML2, C8G, BMP5, GATM, GGT1, SLC34A1, CLEC14A, MPL, CYP2J2, CNKSR1, PDK4, CYP51A1, TRPM8, RBBP8NL, CENPW, ACSM2A, CTNNA3, ADAMTSL3, ACE2, DLL3, GIPC2, CD164L2, MAP7, TRIM10, GARIN5A, FRMD3, BMP7, GJA5, KREMEN2, A4GNT, PABPC4L, SYT9, PRODH, ADARB2, TMPRSS7, ANKRD33B, FAT4, MMP9, CES5A, CTXN3, NMU, RAB27B, TCEAL2, CDC20, ADCY5, COL25A1, ATP2C2, PTPRH, EPAS1, AVPR1B, AGMO, CIMIP6, WT1, CILP2, NTN4, CALCA, PRSS22, EBF3, GYPA, AIF1L, TOX3, DACH1, RSPO4, CNFN, PPP1R14B, ZFP57, LAGE3, FXYD3, FGL1, CTXN1, KLK10, FAM107A, SLC18A2, ASIC1, SULT1A2, SLC1A1, TMEM151A, CD1E, ATP6V1B1, PDIA2, NAT8, ROBO2, PLEKHH2, ATP6V1C2, CKS2, TMEM174, UGT2B7, TPSD1, PCDHGB7, HSPG2, ANKS4B, HTR6, ONECUT2, CDH13, SYT12, GOLGA8R, GPRC6A, TSPAN12, CCDC85A, MYCN, HP, CRABP1, DENND11, EEF1A2, SLC5A12, SLC13A2, CDH8, IQUB, IGF2BP3, RAC3, RPL22L1, LRRK2, BRS3, NBL1, CLTRN, TROAP, ACTN2, CDH12, HPR, BIK, PCDH10, CRHBP, SULT2B1, PAEP, NR4A1, OTX1, DEFB1, SUSD4, ARL14EPL, CX3CR1, SGSM1, SORBS2, DNER, SPTBN1, ZP1, APLNR, GSTA1, RAPGEF4, NTRK2, EPHA10, FLT1, CDCA3, IGDCC4, SLC4A3, TEX101, EGR1, KCNU1, STAP1, AOC1, EDNRB, DOCK3, TRIM29, WFDC3, UQCC5, HAMP, HAO2, PDZK1, ALPL, IL6, TMIGD1, FUT6, C1QL1, AGR2, PTPN5, SCN4A, MNX1, ROS1, PGAP4, TNFAIP6, NOTCH4, GABRB1, MAT1A, TLR3, ASPG, HUNK, CLDN18, CXCL14, UMODL1, UGT1A1, FCN2, TVP23C-CDRT4, SLC26A9, SLC9A2, TNS1, APOA4, SACK1A, PWWP3B, CCR4, MLNR, A1CF, ERICH5, RIPOR3, CD34, GAD1, SNORC, VIL1, RIMBP3, TMTC1, ZNF704, WDR72, SH3BP5, PLA2G2C, PTH2R, EMCN, NPR3, GJB1, CIB4, KCNF1, CCNE1, KCNA3, GHR, CENPM, HTR7, GSG1, PLG, GPRC5A, NKX6-1, RGS7BP, PTGES, KLK2, CLEC18B, PTPRB, GIMAP8, SYCE1L, RGS9, ITGA4, FST, ACER2, ISY1-RAB43, SLC6A18, FBF1, BAIAP2L1, TPPP, XDH, CYP26A1, TIMP3, LIPN, IL17RD, FMO2, LHX1, SLN, CAVIN2, NIPAL4, SSC4D, KCNJ3, ART5, RAB19, UGT2A3, PDE7B, SLC22A11, CDHR5, GTF2I, SHROOM4, TRIM58, WFDC12, ASIC2, G6PC1, FHIP1A, KDELR3, LIN7A, DMGDH, ARSF, F11, LHFPL5, RUNDC3A, PSENEN, CDCP1, ARPP21, TRIM54, LGSN, RTBDN, CCL25, MUC17, SLC34A3, CIDEB, MYO3A, MCHR1, COMP, UGT1A6, POLR2J, SLC28A1, TNNI3, TAL2, SYDE2, ADRA1A, UNC5D, ENAM, C19orf33, NID2, COMTD1, H3C4, MDK, ADAMTS14, MYBL2, KCNK15, KLHL11, ATOH8, SIGLEC6, STK33, HSD3B2, PSAT1, SYN3, PADI3, CEBPB, KRT19, TGFBR2, POMK, SLC39A5, DMRT2, MYOC, IL33R, SLPI, C11orf42, MYOM3, ESRP1, PCBP3, CYYR1, CDON, ANK3, NLRP6, S100G, COL19A1, OR14I1, PAIP2B, BHMT, ZNF366, ST8SIA6, CDH15, VSTM2L, PAK5, FHL5, SSTR1, F2RL3, LIFR, TMC5, MISP, TLL2, CHDH, ECRG4, TSKU, HNF1A, F2, MYH11, ANXA8, ACHE, SOWAHB, GSDMC, AQP1, MMP7, TMEM72, TACR1, DCHS1, MAOB, UGT1A9, KLK15, ASIP, H2AC20, SP5, ATP6V1G3, CD300LG, INHBE, NLRP2, ADAM32, PCDH17, ARPIN-AP3S2, MGAM, GALNT17, SHISA9, PDE2A, MSANTD3-TMEFF1, GATA5, GPR35, KCNG1, ASAP2, RFLNA, SLC35F3, CPNE7, HRH2, CRIM1, LEF1, BBLN, CLDN2, VEGFA, SYNGR3, OR2T10, THSD7B, ANGPT4, MIOX, MCIDAS, SRARP, AGTR1, APOLD1, MAEL, VWF, GPR21, ZNRF3, AKAP12, HTR1F, PITX2, KRT15, DYDC2, FGD5, TRPV1, CASQ2, ATP7B, FGG, NDUFA3, GJB3, ADCY2, JSRP1, PCDH12, SPATA18, DOCK9, TREH, EFHC2, GUCY2D, FBXO2, NCR3LG1, GRHL2, WFDC2, FTCD, PIEZO2, PCDHGB3, AMOT, TLL1, CUBN, EML5, NME1, HMGA2, CCND1, NRXN2, SLITRK2, ARHGEF15, CLRN3, PDZRN3, BPIFB1, CST2, FBN3, HTR1B, TMEM125, CORO6, NPEPL1, FOSB, UCHL1, SLC25A48, CCSER1, LRRC15, FGB, TFPI2, HHLA2, ACTL8, FAM47E-STBD1, CPA3, GRAP, COL7A1, TNFRSF19, MT1X, KCNV1, SPTBN2, STH, TMPRSS6, FKBP11, CSDC2, PANX2, TNN, SLC6A19, PCDHA13, G0S2, SLC7A9, PDGFRL, SLITRK5, ENPP2, P2RY8, KLHL32, MYH8, SPC24, FAM3B, GYG2, SLC12A8, AGXT2, METTL24, FABP7, TMEM150C, CDH9, ARHGAP42, TMEM160, BFSP2, NEBL, MT1A, PITX1, PCDHA6, BMX, GRIK3, PLVAP, SLC10A2, CLEC18A, FAM9C, FOXI1, IZUMO4, GAS2L2, SCGN, LCN2, KLHL33, HAGHL, SLC5A10, CCDC158, LIPH, G6PC2, AS3MT, GPX2, CELF5, ZSCAN23, MRPL41, NOS2, DUSP9, TDRD5, RGS20, C1orf53, GLP1R, VCAM1, SYT14, STOML3, SLC16A9, SLC22A6, PYY, MT1E, CKMT1B, SIX4, SLC27A2, KL, SLC5A1, HMCN1, H2AC8, MCF2L, EFNA5, NR4A3, RGS5, COL23A1, CX3CL1, MAPT, SMKR1, TFEC, NPM3, TMEM61, APOH, RAPGEF5, KRT78, CA4, ADGRG6, CHURC1-FNTB, SLC22A8, WNT9B, CYP4F3, EIF2S3B, SLC6A3, SULT1C4, GABRR1, GSTA2, BNIP5, NKX2-8, PLEKHA7, SCG3, SAPCD2, ETS1, ANGPTL8, MALL, ZBED6, ADH4, CLMP, PTTG1, GCKR, ARTN, GRIA4, EYA4, SYT8, HOXB9, SLC9A3, ADGRL4, SAA2, LRRN4CL, VGF, TMEM132D, FRAS1, BMPR1B, KLK13, OVOL2, RAB3B, SLC18A3, AP3B2, LDB2, C14orf180, RIMKLA, MMP13, CYP4F2, CBLC, EDAR, HMGCS2, EDN2, ACADL, NMBR, FGFBP2, ABCG2, SAA4, PCDHGA4, ITIH1, PSG9, PIK3CG, KCNJ16, PRKCG, CAPN14, KHK, CRYBG2, RHOB, BDKRB1, SERPINB5, SLC13A1, C4A, ZNF770, CMA1, SOCS1, ITPKA, PCDHGA9, UGT3A1, EPS8L1, P2RY12, SLC17A9, TMPRSS11E, ACAD11, DPP4, USP37, ENPP3, PCDHGC4, FLRT3, KCTD16, BBOX1, ASCL1, SHISA6, GLYAT, SLCO4C1, ESM1, ITGA8, SLC52A1, DGKK, RNF186, APOC3, GLYATL1, CTNNA2, FZD2, SLC22A13, MOCOS
